Paper: PMC3583465
Gene lists read by software from the paper's tables and supplementary files (Rummagene). Names were converted to human gene symbols, whatever the organism studied; row order is not kept.

Column: or-27-04-1258.nxml--Gene_symbol
Caption: positive regulation of neuron apoptosis, DNA damage checkpoint and the Wnt receptor signalling pathway (**Table V**)  Significant enrichment analysis of GO terms of the alternative splicing genes using the R language package softwareNameSLC38A3SLC36A1PTPRCPTPRFSTAT5ALDB1CENPFATMTBC1D10CTBC1D2TBC1D15BRIP1ROR2WNT11USF2
Genes (6): BAX, BCL2L12, BID, BTG2, CUL1, PRKCA

Column: or-27-04-1258.nxml--Unnamed_2
Genes (15): ATM, BRIP1, CENPF, LDB1, PTPRC, PTPRF, ROR2, SLC36A1, SLC38A3, STAT5A, TBC1D10C, TBC1D15, TBC1D2, USF2, WNT11
